Paper: PMC8609963
Source: Rummagene, which extracts columns of genes from supplementary tables. Genes are given as human symbols even where the study used another organism, and not in the table's order.

Column: v1.xml-Table_2-Unnamed_1
Genes (28): ACTB AK1 APLN CAMK1 COTL1 DENND1A FAM43A FOSL1 GAS7 IMPA2 ITGA7 MFHAS1 NFIX NRCAM NUAK2 PALLD PRMT2IP RALY RRAD SDC3 SERPINE1 SLC8A1 SRF SRXN1 ST3GAL2 TGFBI TNS1 TTYH3
